Paper: PMC11671384
Gene lists read by software from the paper's tables and supplementary files (Rummagene). Names were converted to human gene symbols, whatever the organism studied; row order is not kept.

Column: thnov15p0745s1.pdf-4-MS4A10
Genes (7): CACNB2 KRT1 ALB KRT9 SNPH NDRG1 KRT10

Column: thnov15p0745s1.pdf-4-ACTB
Genes (6): STAG2 NUDCD2 PIM1 MYH9 DCD KRT2

Column: thnov15p0745s1.pdf-4-EEF1A2
Genes (6): KRT5 TUBA3D VIM MYL6 KRT14 MYH10

Column: thnov15p0745s1.pdf-4-IMPDH2
Genes (5): H1-3 S100A8 KRT16 HRNR KRT17

Column: thnov15p0745s1.pdf-4-ABCA5
Genes (5): TFAM KRT6B TUBB ACTA1 TMPO

Column: thnov15p0745s1.pdf-6-Gene_ID
Genes (31): RPS8 YWHAZ RBMX MYH8 RPL27A RPS13 TBKBP1 PTBP1 HNRNPH1 GRIA1 DHX9 HNRNPK LMNB1 TUBB ATP1A2 TUBA3D ATP5F1A NDRG1 PLP1 ADAMTSL4 ATP5F1B SRSF7 NUCLEOLIN IGLL5 MBP H2AZ2 RAN PARP1 RPS23 NPM1 SAFB

Column: thnov15p0745s1.pdf-7-Gene_ID
Genes (21): RPL8 H2AC1 H1-10 RPL29 QRICH1 CKB ALDOA ILF2 RNASE4 TMPO ILF3 RCC1 PKM MDH2 RPL13 DPYSL2 LMNA SRSF8 HSP90AA1 LBR RPL7
